Source: Rummagene, which extracts columns of genes from supplementary tables. Genes are given as human symbols even where the study used another organism, and not in the table's order.

Genes (81): AURKA, AURKB, AURKC, AXL, BLK, BMX, BRSK1, BTK, CAMK1D, CAMK2A, CAMK2B, CAMK2D, CAMK4, CHEK1, CHEK2, CLK1, CLK2, CLK3, CSF1R, CSK, CSNK1A1, CSNK1D, CSNK1E, CSNK1G1, CSNK1G2, CSNK1G3, CSNK2A1, CSNK2A2, DAPK1, DAPK3, DCLK2, DYRK1A, DYRK1B, DYRK3, DYRK4, EEF2K, EGFR, EPHA1, EPHA2, EPHA4, EPHA5, EPHA8, EPHB1, EPHB2, EPHB3, EPHB4, ERBB2, ERBB4, FER, FES, FGFR1, FGFR2, FGFR3, FGFR4, FGR, FLT1, FLT3, FLT4, FRK, FYN, GRK4, GRK5, GRK6, GRK7, GSK3A, GSK3B, HASPIN, HCK, HIPK1, HIPK2, HIPK3, HIPK4, IGF1R, IRAK1, LRRK2, NUAK1, PI4KB, PIK3C2A, PIK3C3, PIK3CG, SPHK1
Column: pone.0197849.s006.docx-0-Protein_Kinase
Caption: active compounds were tested at 10μM on an Invitrogen kinase selectivity panel (S5 and **S6**)  Results of Invitrogen Selectivity Screen of compound 2 (10μM) for more than 260 kinases.(DOCX)  Click here for additional data file

Genes (93): ABL1, ABL2, ACVR1B, GRK2, GRK3, MELK, MERTK, MET, MINK1, MKNK1, MST1R, MUSK, MYLK2, NEK1, NEK2, NEK4, NEK6, NEK7, NEK9, NTRK1, NTRK2, NTRK3, PAK1, PAK2, PAK3, PAK4, PAK5, PAK6, PASK, PDGFRA, PDGFRB, PHKG1, PHKG2, PIM1, PIM2, PKN1, PLK1, PLK2, PLK3, PRKACA, PRKCA, PRKCB, PRKCD, PRKCE, PRKCG, PRKCH, PRKCI, PRKCQ, PRKCZ, PRKD1, PRKD2, PRKD3, PRKG1, PRKG2, PRKX, PTK2, PTK2B, PTK6, RET, ROCK1, ROCK2, ROS1, RPS6KA1, RPS6KA2, RPS6KA3, RPS6KA4, RPS6KA5, RPS6KA6, RPS6KB1, SGK1, SGK2, SGK3, SIK2, SRC, SRMS, SRPK1, SRPK2, SRPK3, STK24, STK25, STK26, STK3, STK4, SYK, TAOK2, TBK1, TEK, TSSK2, TXK, TYK2, TYRO3, YES1, ZAP70
Column: pone.0197849.s006.docx-0-Protein_Kinase_1

Genes (73): ACVR1, ACVR2B, AKT1, AKT2, AKT3, BRAF, CAMKK1, CAMKK2, CLK4, DDR1, DDR2, DMPK, EPHA3, EPHA7, IKBKB, IKBKE, INSR, INSRR, IRAK4, ITK, JAK1, JAK2, JAK3, KDR, KIT, LCK, LIMK1, LIMK2, LTK, MAP2K1, MAP2K2, MAP2K3, MAP2K6, MAP3K10, MAP3K11, MAP3K14, MAP3K2, MAP3K20, MAP3K3, MAP3K5, MAP3K9, MAP4K2, MAP4K4, MAP4K5, MAPK1, MAPK10, MAPK11, MAPK12, MAPK13, MAPK3, MAPK8, MAPK9, MAPKAPK2, MAPKAPK3, MAPKAPK5, MARK1, MARK2, MARK4, MATK, MYLK, NLK, RIPK2, SLK, STK16, STK17A, STK33, TAOK3, TEC, TGFBR1, TNK2, TTK, WEE1, WNK2
Column: pone.0197849.s006.docx-0-Protein_Kinase_2

Genes (10): CD63, CTSD, CXCL8, GNPDA1, LGALS3, MAFF, MARCKS, PHACTR1, TBC1D2, ZNF438
Column: pone.0197849.s001.docx-0-Gene_symbol
Caption: LGALS3 were among the genes that were strongest upregulated based on compound 2 treatment (**S1 Table**)  Top 10 genes with strongest increase upon compound 2-stimulation after 6 hours.(DOCX)  Click here for additional data file

Genes (10): ASF1B, CEACAM4, CPPED1, CXCR2, FFAR2, IMPA2, MNDA, RHOB, S100A8, S100A9
Column: pone.0197849.s002.docx-0-Gene_symbol
Caption: (S1 Table). The genes with strongest repression were FFAR2, MNDA, RHOB, S100A8/A9 and CEACAM4 (**S2 Table**)  Top 10 genes with strongest decrease upon compound 2-stimulation after 6 hours.(DOCX)  Click here for additional data file

Genes (84): MKNK1, MST1R, MUSK, MYLK2, NEK1, NEK2, NEK4, NEK6, NEK7, NEK9, NTRK1, NTRK2, NTRK3, PAK1, PAK2, PAK3, PAK4, PAK5, PAK6, PASK, PDGFRA, PDGFRB, PHKG1, PHKG2, PIM1, PIM2, PKN1, PLK1, PLK2, PLK3, PRKACA, PRKCA, PRKCB, PRKCD, PRKCE, PRKCG, PRKCH, PRKCI, PRKCQ, PRKCZ, PRKD1, PRKD2, PRKD3, PRKG1, PRKG2, PRKX, PTK2, PTK2B, PTK6, RET, ROCK1, ROCK2, ROS1, RPS6KA1, RPS6KA2, RPS6KA3, RPS6KA4, RPS6KA5, RPS6KA6, RPS6KB1, SGK1, SGK2, SGK3, SIK2, SRC, SRMS, SRPK1, SRPK2, SRPK3, STK24, STK25, STK26, STK3, STK4, SYK, TAOK2, TBK1, TEK, TSSK2, TXK, TYK2, TYRO3, YES1, ZAP70
Column: pone.0197849.s005.docx-0-Protein_Kinase
Caption: the two active compounds were tested at 10μM on an Invitrogen kinase selectivity panel (**S5**)  Results of Invitrogen Selectivity Screen of compound 1 (10μM) for more than 260 kinases.(DOCX)  Click here for additional data file

Genes (80): CSNK1G2, CSNK1G3, CSNK2A1, CSNK2A2, DAPK3, DCLK2, DYRK1A, DYRK1B, DYRK3, DYRK4, EEF2K, EGFR, EPHA1, EPHA2, EPHA4, EPHA5, EPHA8, EPHB1, EPHB2, EPHB3, EPHB4, ERBB2, ERBB4, FER, FES, FGFR1, FGFR2, FGFR3, FGFR4, FGR, FLT1, FLT3, FLT4, FRK, FYN, GRK4, GRK5, GRK6, GRK7, GSK3A, GSK3B, HCK, HIPK1, HIPK2, HIPK3, HIPK4, IGF1R, IKBKB, IKBKE, INSR, INSRR, IRAK4, ITK, JAK1, JAK2, JAK3, KDR, KIT, LCK, LTK, MAP3K9, MAP4K2, MAP4K4, MAP4K5, MAPK1, MAPK11, MAPK12, MAPK13, MAPK3, MAPKAPK2, MAPKAPK3, MAPKAPK5, MARK1, MARK2, MARK4, MATK, MELK, MERTK, MET, MINK1
Column: pone.0197849.s005.docx-0-Protein_Kinase_1

Genes (73): ABL1, ABL2, ACVR1, ACVR1B, ACVR2B, AKT1, AKT2, AKT3, AURKA, AURKB, AURKC, AXL, BLK, BMX, BRAF, BRSK1, BTK, CAMK1D, CAMK2A, CAMK2B, CAMK2D, CAMK4, CAMKK1, CAMKK2, CHEK1, CHEK2, CLK1, CLK2, CLK3, CLK4, CSF1R, CSK, CSNK1A1, CSNK1D, CSNK1E, CSNK1G1, DDR1, DDR2, DMPK, EPHA3, EPHA7, GRK2, GRK3, LIMK1, LIMK2, MAP2K1, MAP2K2, MAP2K3, MAP2K6, MAP3K10, MAP3K11, MAP3K14, MAP3K2, MAP3K20, MAP3K3, MAP3K5, MAPK10, MAPK8, MAPK9, MYLK, NLK, RIPK2, SLK, STK16, STK17A, STK33, TAOK3, TEC, TGFBR1, TNK2, TTK, WEE1, WNK2
Column: pone.0197849.s005.docx-0-Protein_Kinase_2

Paper: PMC5969744
